Paper: PMC10221097
Source: Rummagene, which extracts columns of genes from supplementary tables. Genes are given as human symbols even where the study used another organism, and not in the table's order.

Column: jpm-13-00798.nxml--Gene_Involved
Caption: In **Table 1**  Cases of congenital myasthenic syndrome with neonatal onset reported in the literature. A: Ambenomium; AChEI: Acetylcholinesterase Inhibitor; Alb: Albuterol; DAP: Diaminopyridine; E: Ephedrine; EALA: Endoscopic Arytenoid Latero-Abduction; F: Fluoxetine; N: Neostigmine; N/A: Not available; P: Pyridostigmine; PF: Plasmaferesis; S: Steroids; SA: SalbutamolCHRNECHRNB1CHRNDRAPSNCHATCOLQACHRDOK7DMDSLC5A7RASPNSCL5A7PREPLGFPT1MUSKCOL13A1ChATSLC18A3ALG2
Genes (15): ALG2, CHAT, CHRNB1, CHRND, CHRNE, COL13A1, COLQ, DMD, DOK7, GFPT1, MUSK, PREPL, RAPSN, SLC18A3, SLC5A7
